Paper: PMC9600092
Source: Rummagene, which extracts columns of genes from supplementary tables. Genes are given as human symbols even where the study used another organism, and not in the table's order.

Column: cells-11-03327.nxml--Proteins
Caption: which were summarized according to the Database of Protein, Genetic and Chemical Interactions, BioGRID (**Table 1**)  IIIG9-interacting proteinsAKAP8L, ALS2CL, ATN1, ATPAF2, B9D2, BAG4, BCAS2, C10orf55, CATSPER1, CCDC57, COG6, COX5B, CSTF2, CTDSP1, CYSRT1, DTX2, FAM168B, FHL2, FHL3, FHL5, FKBP6, FRS3, GOLGA2, HGS, HNRNPH1, HOMER3, HOXA1, HSF2BP, INCA1, KCTD9, KPRP, KRT31, KRTAP13-2, KRTAP19-5, KRTAP19-6, KRTAP3-1, KRTAP3-2, KRTAP6-2, KRTAP6-3, KRTAP8-1, LASP1, LMO2, LMO4, METTL27, MYO15B, OIP5, OTUD7B, PFDN5, PLA2G10, PLEKHG4, PLEKHN1, PPP1CC, PRDM14, PRKAA2, QARS1, RBM11, RFX6, RIMBP3C, SLAIN1, TEKT4, TFG, TGM7, TRAF1, TRAF2, TRIB3, TSC1, UNKL, VMAC, WBSCR27, WWOX, and ZMYND12APPDVL2GAPDHS, GMPPB, GPX1, IDE, ISCA2, KLHL123, KLHL22, KLHL8, KLHL9, MPP7, SAMD10, UBR1, UBR2, UBR3, USP7, ZER1, and ZYG11BPPP1CAPPP1CA and PP1CCRNF123RPL21
Genes (5): APP DVL2 PPP1CA RNF123 RPL21
